Source: Rummagene, which extracts columns of genes from supplementary tables. Genes are given as human symbols even where the study used another organism, and not in the table's order.

Genes (11): AHCY, BHMT, BHMT2, CBS, CTH, GAMT, GNMT, MAT2A, MAT2B, MTR, PEMT
Column: ijms-26-02488.nxml-Table_5-PTM_Ref_4

Genes (12): AHCY, BHMT, BHMT2, CBS, CTH, GAMT, GNMT, MAT1A, MAT2A, MAT2B, MTR, PDRG1
Column: ijms-26-02488.nxml-Table_3-Gene_Name; ijms-26-02488.nxml-Table_4-Gene_Name

Genes (11): AHCY, BHMT, BHMT2, CBS, CTH, GAMT, GNMT, MAT1A, MAT2A, MTR, PDRG1
Column: ijms-26-02488.nxml-Table_6-Gene_Name

Paper: PMC11942099
